Source: Rummagene, which extracts columns of genes from supplementary tables. Genes are given as human symbols even where the study used another organism, and not in the table's order.

Genes (15): RYR2, DSG2, DES, PKP2, TTN, CDH2, CTNNA3, TGFB3, LMNA, JUP, DSC2, PLN, DSP, TJP1, TMEM43
Column: jcdd-12-00071.nxml-Table_1-Gene

Paper: PMC11855979
